Paper: PMC8262249
Source: Rummagene, which extracts columns of genes from supplementary tables. Genes are given as human symbols even where the study used another organism, and not in the table's order.

Column: EA-001-D0EA00023J.nxml--Sample
Caption: entire expedition period. Details on filter sampling periods and corresponding locations are presented in **Table 1**  Summary of sampling times, with start and end time given as month and day (e.g. 09–11) in year 2018, and time of day in UTC (e.g. 14:00), locations and sampling conditions of the aerosol filter samples. F1–F13 are ambient samples, B1 and B2 are field/handling blanks. All coordinates are given as degrees North, degrees East (°N, °E). The ship contamination column gives an estimation of the probability that the sample was contaminated by ship emissions, where 0 – very low risk (no contaminated air entered the inlet), 1 – low risk (contamination was effectively removed by the pollution control system), 2 – moderate risk (not all contamination was removed by the pollution control system), 3 – high risk (contaminated sample). The procedure for determining the risk of contamination is described in Section 2.5F1F2F3F4F5F6F7B1F8F9F10F11F12F13B2
Genes (11): ATP5PF F10 F11 F12 F2 F3 F5 F7 F8 F9 PLEKHM1
